Paper: PMC10315669
Source: Rummagene, which extracts columns of genes from supplementary tables. Genes are given as human symbols even where the study used another organism, and not in the table's order.

Column: fonc-13-1169586.pdf-0-Unnamed_1
Genes (20): ARID1A, FGFR2, MDM2, BRAF, TP53, STK11, SMAD4, BRCA1, CDKN2B, CDK6, MTAP, FGFR1, ATM, RB1, PIK3CA, PTEN, PBRM1, BRCA2, CDKN2A, ERBB2
